Paper: PMC11584673
Gene lists read by software from the paper's tables and supplementary files (Rummagene). Names were converted to human gene symbols, whatever the organism studied; row order is not kept.

Column: 42003_2024_7214_MOESM2_ESM.pdf-6-Unnamed_0
Genes (26): ASXL1, BRCC3, CBL, CSF3R, CTCF, CUX1, DNMT3A, ETNK1, ETV6, EZH2, IDH1, IDH2, KDM6A, KIT, KRAS, NRAS, PHF6, PTPN11, RIT1, RUNX1, SF3B1, SRSF2, TET2, TP53, U2AF1, ZRSR2

Column: 42003_2024_7214_MOESM2_ESM.pdf-9-Gene
Genes (8): EHMT1, EHMT2, HPRT1, IFNB1, IRF7, IRF9, PPIA, RPL32

Column: 42003_2024_7214_MOESM8_ESM.xlsx-peak_gene_Annoated-annot_symbol
Genes (711): ABCA7, ABCB5, ABCC2, ABL1, ABL2, ABR, ACAN, ACKR2, ACOT11, ACSF3, ACSL3, ACTN2, ADAM20, ADAM22, ADAM9, ADAMTS14, ADAMTS3, ADAMTSL2, ADAMTSL3, ADARB2, ADCK5, ADGRA1, ADGRD1, ADGRL3, ADPRHL1, ADSS1, AFAP1, AFDN, AGAP1, AGGF1, AGPAT4, AGRN, AHRR, AICDA, AKAP13, ALDH16A1, ALDH3B2, AMDHD1, AMPD3, ANAPC16, ANGPT2, ANKLE2, ANKRD11, ANKRD30BL, ANO2, ANO9, AP2A2, AP3S2, APLP2, ARFGEF2, ARHGAP19, ARHGAP20, ARHGAP39, ARHGEF10L, ARHGEF16, ARHGEF18, ARID4B, ARK2C, ART1, ASAP2, ASB1, ASPHD2, ATG10, ATP10A, ATP11A, ATP9B, AURKAIP1, AUTS2, AVL9, B4GALNT4, BAGE3, BAHCC1, BCKDK, BOK, BORCS5, BRF1, BRSK2, C10orf90, C1QTNF12, C1QTNF8, C20orf141, C2CD4C, C4orf51, CAB39L, CACNA1B, CACNA1C, CACNA1E, CACNB4, CACNG7, CAMKMT, CAPN11, CAPN5, CASK, CASP8, CASZ1, CATSPERE, CBFA2T3, CCDC127, CCDC183, CCDC200, CCDC38, CCDC57, CCDC63, CCDC77, CCDC87, CCNY, CCS, CCSER1, CD2AP, CD38, CDC27, CDH13, CDH15, CDH4, CDK5RAP2, CELF2, CEP162, CEP72, CERS3, CFAP251, CFAP46, CFAP52, CFAP61, CFAP92, CHCHD3, CHD6, CHD9, CHL1, CHLSN, CHRM2, CHSY1, CIMAP1D, CIP2A, CLASP1, CLCN5, CLEC12A, CLIC4, CLPTM1L, CNDP2, CNN2, CNTN5, CNTNAP2, COG3, COL18A1, COL20A1, COL21A1, COL23A1, COL24A1, COL4A2, COL4A4, COL5A1, COL6A2, COQ8A, CPQ, CSF2RA, CSNK1D, CSTPP1, CT45A5, CTDP1, CTNNA1, CTNNA3, CYP2C19, CYP7B1, DBNDD1, DCAF11, DCBLD2, DCDC1, DDX23, DEAF1, DENND1A, DENND1B, DGCR8, DHFR, DHRSX, DIP2C, DLEC1, DLGAP2, DMXL1, DNAJC13, DNAJC25, DNAJC5, DNMBP, DOC2B, DOCK2, DOCK5, DOCK8, DPH7, DPYSL4, DRC11, DRC4, DRC8, DUSP22, DYSF, EDEM2, EHMT1, EIF2B4, EIF3B, EIF3C, EIF3H, EIPR1, ENTPD8, EPHA3, EPHA5, EPS8L1, EPSTI1, ERICH1, ERMARD, ESCO1, ESPNL, ESR1, EXD3, EXOC2, EYS, F10, F13A1, F7, FAM120B, FAM120C, FAM135B, FAM177A1, FAM20C, FAT3, FBLN7, FBRSL1, FERRY3, FGGY, FHOD3, FLT4, FNDC11, FOLR1, FOXK2, FOXN1, FOXN3, FRAS1, FSIP2, FUCA1, GABRA3, GABRG1, GAK, GAL3ST2, GALNS, GALNT9, GAS6, GEMIN4, GLI4, GLRA3, GMDS, GNAL, GNAQ, GPD2, GPHN, GPI, GPIHBP1, GPR137, GPR176, GPR35, GPRC6A, GRAMD4, GRID2, GRK1, GRK4, H4C11, HACL1, HDAC4, HDHD5, HFM1, HGSNAT, HIGD1A, HLA-DRB5, HLA-F, HNRNPL, HOMER2, HPSE2, HRCT1, HRH1, HSD17B11, HSD17B14, HSD17B6, HSPBAP1, HTR1E, HTT, HUWE1, IDI1, IFT140, IGLON5, IGSF1, IGSF11, IGSF9B, IL17REL, IL1R2, IL1RAPL1, IL3RA, IMMP2L, INTS9, ITGB2, ITGB3BP, ITIH6, ITPRID1, JAKMIP1, JAKMIP3, JAM3, KALRN, KATNAL1, KCNB2, KCNJ6, KCNMA1, KCNN3, KDM4B, KIAA0232, KLHDC4, KLHL27, KLHL3, L3MBTL4, LAMA2, LCOR, LDLRAD4, LEMD1, LETM1, LGR6, LHPP, LINGO1, LIPG, LMF1, LMLN, LOXHD1, LPA, LRBA, LRIG2, LRP2, LRPAP1, LRRC27, LRRC4C, LRRC9, LSAMP, LSS, LYNX1, MACROD1, MAD1L1, MAGI3, MAMDC2, MAN1A2, MAN1B1, MAP4, MAPKAP1, MARK2, MBD5, MBP, MCCC1, MCF2L, MCM3AP, MCPH1, MECOM, MED16, MEGF6, MELK, METTL16, MGAT4C, MICAL3, MIER2, MIGA1, MIPOL1, MLN, MPPED1, MROH5, MRTFA, MS4A1, MS4A5, MSH3, MTA3, MTMR8, MTNR1A, MUC2, MUC4, MUC5B, MUC6, MYO9A, MYOT, MYRIP, MYT1, MYT1L, NALF1, NAPB, NBPF15, NBPF20, NBPF8, NBPF9, NCAPD3, NCAPG2, NCKAP5, NEGR1, NEK1, NEU1, NEU4, NFATC1, NFATC3, NIBAN1, NINL, NKD1, NKD2, NLRP4, NOC4L, NOP14, NPFFR2, NPIPB3, NPIPB5, NPM1, NRCAM, NREP, NSL1, NSMF, NT5C2, NTM, NTN5, NUDT3, NUP93, NXN, OCA2, OCLN, OMP, OPRL1, OR2T6, OSGIN1, PACSIN2, PARD3B, PARP10, PCBD2, PCBP3, PCCB, PCGF3, PCM1, PCMTD2, PCSK5, PCYT1A, PDCD6, PDE10A, PDE11A, PDE6B, PFKP, PHKA1, PHLPP1, PHRF1, PIAS1, PIAS4, PIEZO1, PIN4, PIP5K1C, PJA2, PKP3, PLCB3, PLCG1, PLCL1, PLCXD1, PLEC, PLEKHG4B, PMF1, PMF1-BGLAP, PNPLA7, POLA1, POLH, PPARD, PPP1R14C, PPP2R2B, PPP2R2C, PPP2R3B, PPP2R5A, PPP4R4, PRDM11, PRDM15, PRDM16, PRKAA1, PRKAR1B, PRKCA, PRKCB, PRKCZ, PRKN, PRUNE2, PSG6, PSMB1, PTAR1, PTDSS2, PTH2R, PTP4A3, PTPN4, PTPRD, PTPRM, PTPRN2, PUSL1, PXDN, PXDNL, PXMP2, QTGAL, RAB11FIP3, RAB40B, RAB40C, RABGAP1L, RABL6, RAD23B, RALYL, RANBP1, RAP1A, RASA3, RASAL2, RASGEF1C, RBFA, RBM19, RBM20, RBM5, RBM6, RCOR1, REDIC1, RERE, RETNLB, RGPD4, RGS3, RGS5, RGSL1, RILPL1, RIMBP2, RMND5A, RNASE10, RNF135, RNF168, RNF212, RNF223, RNGTT, RNH1, RPH3AL, RPS10-NUDT3, RPS3, RPTOR, RUBCN, RWDD2B, S1PR4, SAMD12, SCART1, SCFD1, SCFD2, SCGB1C1, SCIMP, SCNN1D, SDF4, SDHA, SDK1, SEH1L, SELENOF, SEMA5A, SENP7, SERINC2, SERPINF2, SESN1, SGSM2, SGTA, SH3GL2, SH3RF3, SH3YL1, SHANK3, SHC2, SHISA7, SIGIRR, SIMC1, SIN3B, SLAIN2, SLC10A7, SLC12A6, SLC12A7, SLC16A3, SLC19A1, SLC25A12, SLC25A24, SLC25A44, SLC2A11, SLC38A6, SLC38A9, SLC4A8, SLC66A2, SLC67A1, SLC6A19, SLC6A3, SLIT3, SMG6, SMOC2, SMYD3, SNTG2, SNX17, SNX25, SNX29, SNX30, SNX8, SORCS2, SOX7, SOX8, SPAAR, SPATA22, SPATC1L, SPMAP2, SPOCK1, SPOCK3, SPRN, SRGAP1, SRPRB, STARD6, STARD8, STK32C, STON1-GTF2A1L, STX16, SULT1B1, SV2C, SVEP1, SWAP70, SYT2, SYTL3, TAF4, TBC1D22A, TBC1D3H, TBC1D5, TBC1D9B, TBCD, TCF25, TCF3, TENM2, TERT, TEX29, TFDP1, THAP4, TLCD3A, TMEM117, TMEM120B, TMEM132B, TMEM132D, TMEM163, TMEM239, TMEM242, TMEM255B, TMEM52, TMEM64, TMLHE, TMOD1, TMPRSS11A, TNFRSF18, TNKS, TOM1L2, TOP1, TOP1MT, TOR4A, TP53AIP1, TPCN2, TPO, TPST1, TRAPPC9, TRHDE, TRIM16, TRIM28, TRIM48, TRIM58, TRIO, TRIP13, TRPM2, TRUB1, TSNARE1, TSPAN9, TSPEAR, TTC34, TTLL10, TUBGCP5, TUBGCP6, TULP4, TXNRD1, TXNRD2, U2SURP, UCKL1, UCN3, UGT1A4, UGT1A5, UGT1A8, UIMC1, UTRN, UVSSA, VAPB, VAV3, VEZT, VIPR2, VPS13C, VPS53, WASHC1, WDR27, WDR33, WDR70, WIPF3, XPO5, XYLB, YAF2, YBEY, ZBTB7C, ZC3H3, ZFAT, ZFP41, ZNF138, ZNF215, ZNF28, ZNF407, ZNF432, ZNF512B, ZNF567, ZNF573, ZNF717, ZNF730, ZNF778, ZNF780A, ZNF787, ZSCAN5A, ZZEF1
